Source: Rummagene, which extracts columns of genes from supplementary tables. Genes are given as human symbols even where the study used another organism, and not in the table's order.

Genes (5): C4BPA HLA-DQB1 MYL6B NHSL3 SUMF2
Column: v1.xml-Table_4-Unnamed_2

Genes (9): C2 C5 CP HBA1 HBE1 HLA-DRA IGFBP2 KLK3 KRT2
Column: v1.xml-Table_5-Unnamed_2

Paper: PMC2883247
